Paper: PMC6828962
Gene lists read by software from the paper's tables and supplementary files (Rummagene). Names were converted to human gene symbols, whatever the organism studied; row order is not kept.

Column: Table_4.xlsx-CNVRs-Unnamed_6
Caption: of 140 were mapped only in one specific population, the breed_CNVRs, as reported in **Supplementary Table 4**  CNVRs with at least 2 individuals and detected only in one population (breed_CNVRs) (sheet1); References related to sheet1 (sheet2)  Click here for additional data file
Genes (57): AKAP13 ARHGEF5 ATP2A3 CBY1 CFAP47 CHRD CIAO2A CSTF2 DENND4A DLD DMC1 DNAAF2 DSG2 ERC2 FGF12 FHL3 GPAT2 GPSM1 IGSF11 IMMP2L INTS12 IQGAP3 JOSD1 KCND2 LRRC4C LRRN3 MBD5 MDGA2 MICAL3 MRPL3 NAF1 NBN NEK1 NEK11 NMU NOX1 PARP15 PKN3 POLE2 PPP4R1 RNF150 SASH1 SCX SHH SLC24A1 SPAM1 TCF7 TCP11L1 THPO TLL1 TOMM22 TYW2 VMO1 WDR20 XYLB ZDHHC12 ZER1
